Paper: PMC4771185
Source: Rummagene, which extracts columns of genes from supplementary tables. Genes are given as human symbols even where the study used another organism, and not in the table's order.

Column: v1.xml-Table_1-DEV_vs_CON
Genes (16): ADAMTS4, BGN, COL14A1, DCN, FMOD, HAPLN1, LUM, MMP1, MMP13, MMP3, SCX, SDCBP, SPARC, THBS2, TIMP1, VIM

Column: v1.xml-Table_2-CON_vs_DEV
Genes (31): C1QTNF7, CASP1, CCL13, CCL2, CCL8, CCR2, CD14, CSF3, CXCL2, CXCL6, DEFB1, HRH4, IL12B, IL1R1, IL1RN, IL4R, IL6, LITAF, PLA2G10, PLA2G4A, PTGES, PTGFR, PTGS1, PTGS2, SAA1, SELE, SOCS3, SOD2, TLR2, TLR4, TNFSF12
